Gene lists read by software from the paper's tables and supplementary files (Rummagene). Names were converted to human gene symbols, whatever the organism studied; row order is not kept.

Genes (12): AOX1 CYP2C19 CYP2D6 CYP2E1 CYP3A4 FMO2 GSTM3 GSTO2 MAOB UGT1A1 UGT1A5 UGT1A9
Column: v1.xml-TABLE_5-Gene_symbol

Paper: PMC6810723
